Paper: PMC8941813
Gene lists read by software from the paper's tables and supplementary files (Rummagene). Names were converted to human gene symbols, whatever the organism studied; row order is not kept.

Column: 13046_2022_2330_MOESM3_ESM.xlsx-Supplementary_table_2-Gene_name
Caption: potentiality as ADC targets. Sixty proteins met those criteria (Fig. 1A and Supplementary Table **2**)  Additional file 3
Genes (59): ABCC1, ACP2, ADAM15, ADAM19, ADAM9, ANKH, ATP1B3, BACE2, BST2, CD109, CD274, CD276, CD68, CDCP1, CDH2, CHRNA5, DCBLD1, EGFR, FAP, GPC6, GPNMB, GPRC5A, ICAM1, IL1RAP, ITGA5, L1CAM, LDLR, LRP12, LRP8, MST1R, MUC1, NPR3, NRP2, PDCD1LG2, PLAUR, PLXNA2, PLXNA3, PLXNA4, PVR, RECK, SCARB1, SEMA4C, SEMA4D, SLC16A1, SLC19A1, SLC1A4, SLC2A1, SLC39A14, SLC3A2, SLC5A3, SLC7A1, SLC7A5, SPINT2, SUSD5, TCIRG1, TMEM132A, TTYH3, UGT8, ULBP2

Column: 13046_2022_2330_MOESM2_ESM.xlsx-Gene_expression_microarrays-Gene_name
Caption: differentially expressed in TNBC, we used a combination of genomic and proteomic approaches (Fig. **1**)  Additional file 2
Genes (237): ABCA13, ABCA7, ABCC1, ABCC11, ABCC12, ABCC4, ACE2, ACP2, ADAM15, ADAM19, ADAM8, ADAM9, ADCY7, ADGRE2, ANKH, ANO9, AQP9, ART3, ATP13A2, ATP13A3, ATP1B3, BACE2, BST2, C3AR1, C5AR1, CCR1, CCR4, CD109, CD163, CD24, CD274, CD276, CD28, CD38, CD52, CD68, CD69, CD80, CD83, CD84, CD86, CD8B, CDCP1, CDH2, CELSR1, CHODL, CHRNA5, CLDN1, CLDN3, CLEC5A, CLEC7A, CSF3R, CTLA4, CXCR4, DCBLD1, DSC2, EBP, EFNA1, EFNA3, EGFR, EMP2, EMP3, ERMP1, FAP, FCGR1A, FCGR2A, FCGR2B, FCGR2C, FCGR3A, FGFR3, FGFR4, FLVCR2, FPR1, FPR3, FURIN, GABBR2, GABRD, GFRA3, GJB2, GP2, GPC4, GPC6, GPNMB, GPR137C, GPR158, GPR161, GPR180, GPR183, GPR19, GPR37, GPRC5A, HAVCR2, HLA-DOB, HRH1, ICAM1, ICOS, IGSF6, IL10RA, IL12RB2, IL1RAP, IL20RB, IL21R, IL2RA, IL2RB, IL6R, ITGA5, ITGAM, ITGAX, ITGB2, ITGB8, KCNK5, KEL, KIAA1549L, L1CAM, LAIR1, LAMP3, LCT, LDLR, LGR5, LHFPL5, LILRB1, LILRB2, LILRB3, LRFN4, LRP12, LRP8, LY6E, LYPD1, MANSC1, MICB, MSLN, MSR1, MST1R, MUC1, NETO2, NOX4, NPR3, NRN1, NRP2, NUP210, OLR1, OPN3, OR2B6, OR51B6, OR51G2, OR9A2, P2RY1, P2RY14, PCDH17, PDCD1LG2, PILRA, PLAUR, PLXNA2, PLXNA3, PLXNA4, PLXNB3, PMEPA1, PROM2, PTAFR, PVR, RECK, RELT, RHBDF2, RHBDL2, RPRML, RTN4R, SCARB1, SCNN1B, SCNN1G, SDC1, SECTM1, SELPLG, SEMA4C, SEMA4D, SEMA5B, SIGLEC1, SIRPB2, SLAMF8, SLC10A3, SLC11A1, SLC12A7, SLC12A8, SLC15A1, SLC15A3, SLC16A1, SLC19A1, SLC1A3, SLC1A4, SLC26A6, SLC29A2, SLC2A1, SLC2A14, SLC2A3, SLC2A5, SLC36A4, SLC37A2, SLC38A12, SLC39A14, SLC39A4, SLC3A2, SLC41A2, SLC45A4, SLC5A3, SLC6A17, SLC6A8, SLC6A9, SLC7A1, SLC7A5, SLC7A6, SLCO2B1, SLCO4A1, SPINT2, SUSD4, SUSD5, SVOPL, TCIRG1, TIGIT, TLR1, TLR8, TMEFF1, TMEM123, TMEM132A, TMEM158, TMEM63B, TNFRSF9, TNFSF13B, TNFSF4, TREM1, TRPV6, TSPAN33, TTYH3, TYRO3, UGT8, ULBP2, UNC5B, UNC93B1, VCAM1

Column: 13046_2022_2330_MOESM2_ESM.xlsx-Cell_Surface_Biotinylation-Gene_Name
Caption: differentially expressed in TNBC, we used a combination of genomic and proteomic approaches (Fig. **1**)  Additional file 2
Genes (304): ABCC1, ACVR1, ADAM10, ADAM12, ADAM15, ADAM17, ADAM9, ADGRF5, ADGRG1, ADGRL2, ALCAM, AMIGO2, ANKH, ANO6, ANPEP, ANTXR1, ANTXR2, APLP2, APP, ATP1A1, ATP1B1, ATP1B3, ATRN, AXL, BACE2, BCAM, BMPR1A, BMPR2, BSG, BST2, BTN2A1, BTN3A2, BTN3A3, CA12, CACHD1, CADM1, CADM3, CADM4, CALHM2, CD109, CD151, CD274, CD276, CD320, CD33, CD36, CD44, CD46, CD47, CD55, CD58, CD59, CD63, CD70, CD9, CDC50A, CDCP1, CDH11, CDH12, CDH13, CDH2, CDH4, CDH6, CLDN12, CLDND1, CLMP, CNNM3, CNNM4, CNTNAP3B, CPD, CPM, CRIM1, CSPG4, CXADR, DAG1, DCBLD1, DCBLD2, DDR1, DDR2, DSG2, ECE1, EFNA5, EFNB1, EFNB2, EFNB3, EGFR, ELFN1, ENG, ENPP1, EPHA2, EPHA3, EPHA4, EPHA5, EPHB2, EPHB3, EPHB4, EPHB6, ERBB2, ESAM, F3, FAM171A1, FAM171A2, FAM171B, FAP, FAS, FAT1, FCGRT, FGFR1, FGFRL1, FLRT2, FZD2, FZD6, FZD7, GFRA1, GGT7, GLIPR1, GPC6, GPNMB, HFE, HLA-A, HLA-B, HLA-C, HYAL2, ICAM1, ICAM2, IFNAR1, IFNGR1, IGF1R, IGF2R, IGSF3, IGSF8, IL10RB, IL1RAP, IL6ST, INSR, ITGA1, ITGA10, ITGA11, ITGA2, ITGA3, ITGA4, ITGA5, ITGA6, ITGAV, ITGB1, ITGB3, ITGB4, ITGB5, ITM2B, ITM2C, JAG1, JAM2, JAM3, KIRREL1, L1CAM, LAMP1, LAMP2, LAYN, LDLR, LINGO2, LMAN2, LNPEP, LRIG1, LRIG3, LRP10, LRP5, LRP8, LRRC15, LRRC32, LTBR, M6PR, MCAM, MET, MICA, MILR1, MME, MMP14, MMP16, MPZL1, MPZL2, MRC2, MST1R, MXRA8, MYADM, MYOF, NCAM2, NCSTN, NECTIN2, NECTIN3, NEO1, NFASC, NLGN1, NLGN2, NLGN4X, NOTCH1, NOTCH2, NOTCH3, NPR2, NPR3, NPTN, NRP1, NRP2, NT5E, NTNG2, NTRK3, OR5AC2, OSMR, PANX1, PCDH18, PCDH19, PCDH7, PCDH9, PCDHGA6, PCDHGA9, PCDHGC3, PDCD1LG2, PDGFRB, PLAUR, PLPP2, PLXNA1, PLXNA2, PLXNA3, PLXNA4, PLXNB2, PLXND1, PODXL, PODXL2, PRNP, PROCR, PTGFRN, PTK7, PTPRF, PTPRG, PTPRJ, PTPRK, PTPRM, PTPRS, PVR, QSOX1, QSOX2, RECK, RELL1, RGMB, RNF149, ROBO1, ROR1, ROR2, RPN1, SCARB1, SEMA4B, SEMA4C, SEMA4D, SEMA7A, SEZ6L2, SGCE, SHISA4, SIRPA, SLC16A1, SLC16A7, SLC1A5, SLC22A25, SLC23A2, SLC26A2, SLC29A1, SLC2A1, SLC30A1, SLC38A1, SLC38A2, SLC39A10, SLC39A14, SLC39A6, SLC3A2, SLC44A1, SLC44A2, SLC4A7, SLC52A2, SLC5A6, SLC7A1, SLC7A5, SLC9A1, SLC9A6, SLITRK4, SLITRK5, SORT1, SPPL2A, SSR1, SUSD5, SV2A, SYPL1, TACSTD2, TENM2, TENM3, TFPI, THY1, TMEM132A, TNFRSF10A, TNFRSF1A, TNFRSF21, TPBG, TTYH3, ULBP2, ULBP3, VASN, VLDLR

Column: 13046_2022_2330_MOESM2_ESM.xlsx-Plasma_Membrane_Preparation-Gene_Name
Caption: differentially expressed in TNBC, we used a combination of genomic and proteomic approaches (Fig. **1**)  Additional file 2
Genes (243): ACP2, ADAM10, ADAM17, ADAM19, ADAM9, ADGRG1, ALCAM, AMIGO2, ANPEP, ANTXR1, ANTXR2, APLP2, APP, ATG9A, ATP1A1, ATP1B1, ATP1B3, ATP2B4, ATRN, AXL, BCAM, BSG, BST1, BST2, C5orf15, CALHM2, CD109, CD151, CD274, CD276, CD320, CD33, CD36, CD44, CD46, CD47, CD55, CD58, CD59, CD63, CD68, CD70, CD82, CD9, CDC50A, CDH11, CDH13, CDH2, CDH6, CHRNA5, CLDN4, CLMP, CLN3, CPD, CPM, CSPG4, DAG1, DCBLD2, DDR2, DSG2, ECE1, EFNB1, EFNB2, EGFR, EMB, ENG, ENPP4, EPHA2, EPHA4, EPHA5, EPHB2, ESAM, F11R, F3, FAS, FAT1, FKRP, GFRA1, GJA1, GLIPR1, GPC6, GPNMB, GPRC5A, HLA-A, HLA-B, HLA-C, HM13, IFNGR1, IGF2R, IGSF8, IL1RAP, IL6ST, ITGA11, ITGA2, ITGA3, ITGA4, ITGA5, ITGA6, ITGAV, ITGB1, ITGB5, ITM2B, ITM2C, JAG1, KIRREL1, L1CAM, LAMP1, LAMP2, LDLR, LMAN2, LNPEP, LRP1, LRP10, LRP12, LRP8, M6PR, MCAM, MET, MICA, MME, MMP14, MPZL1, MRC2, MUC1, MYADM, MYOF, NCAM2, NCSTN, NECTIN2, NECTIN3, NEO1, NLGN1, NOTCH2, NOTCH3, NPC1, NPTN, NRG1, NRP1, NRP2, NT5E, NTNG2, OR5AC2, OSMR, OSTM1, PAM, PANX1, PCDHGC3, PDGFRB, PIGT, PLAUR, PLPP1, PLPP3, PLXNA1, PLXNB2, PODXL, PRNP, PROCR, PRSS21, PSEN2, PTK7, PTPRF, PTPRJ, PTPRK, PTPRS, PTTG1IP, PVR, QSOX1, QSOX2, RNF149, ROBO1, ROBO2, RPN1, SCARB1, SCARB2, SERINC1, SEZ6L2, SGCE, SIRPA, SLC16A1, SLC16A7, SLC19A1, SLC1A4, SLC1A5, SLC29A1, SLC2A1, SLC2A6, SLC30A1, SLC33A1, SLC38A1, SLC38A2, SLC39A14, SLC39A6, SLC3A2, SLC43A3, SLC44A1, SLC44A2, SLC4A7, SLC52A2, SLC5A3, SLC7A1, SLC7A5, SLITRK4, SLITRK5, SORT1, SPINT2, SPPL2A, SSR1, STIM1, STT3B, SYPL1, TACSTD2, TCIRG1, TENM2, TENM3, TGFBR2, TGOLN2, THY1, TM7SF3, TM9SF1, TM9SF2, TM9SF3, TM9SF4, TMED7, TMEM106B, TMEM179B, TMEM87A, TMEM87B, TMEM9, TMX3, TNFRSF10A, TNFRSF10D, TNFRSF1A, TNFRSF21, TPBG, TSPAN14, TSPAN3, TSPAN4, TSPAN6, TTYH3, TXNDC15, UGT8, ULBP2, VASN

Column: 13046_2022_2330_MOESM2_ESM.xlsx-Total_all_approaches-Gene_Name
Caption: differentially expressed in TNBC, we used a combination of genomic and proteomic approaches (Fig. **1**)  Additional file 2
Genes (547): ABCA13, ABCA7, ABCC1, ABCC11, ABCC12, ABCC4, ACE2, ACP2, ACVR1, ADAM10, ADAM12, ADAM15, ADAM17, ADAM19, ADAM8, ADAM9, ADCY7, ADGRE2, ADGRF5, ADGRG1, ADGRL2, ALCAM, AMIGO2, ANKH, ANO6, ANO9, ANPEP, ANTXR1, ANTXR2, APLP2, APP, AQP9, ART3, ATG9A, ATP13A2, ATP13A3, ATP1A1, ATP1B1, ATP1B3, ATP2B4, ATRN, AXL, BACE2, BCAM, BMPR1A, BMPR2, BSG, BST1, BST2, BTN2A1, BTN3A2, BTN3A3, C3AR1, C5AR1, C5orf15, CA12, CACHD1, CADM1, CADM3, CADM4, CALHM2, CCR1, CCR4, CD109, CD151, CD163, CD24, CD274, CD276, CD28, CD320, CD33, CD36, CD38, CD44, CD46, CD47, CD52, CD55, CD58, CD59, CD63, CD68, CD69, CD70, CD80, CD82, CD83, CD84, CD86, CD8B, CD9, CDC50A, CDCP1, CDH11, CDH12, CDH13, CDH2, CDH4, CDH6, CELSR1, CHODL, CHRNA5, CLDN1, CLDN12, CLDN3, CLDN4, CLDND1, CLEC5A, CLEC7A, CLMP, CLN3, CNNM3, CNNM4, CNTNAP3B, CPD, CPM, CRIM1, CSF3R, CSPG4, CTLA4, CXADR, CXCR4, DAG1, DCBLD1, DCBLD2, DDR1, DDR2, DSC2, DSG2, EBP, ECE1, EFNA1, EFNA3, EFNA5, EFNB1, EFNB2, EFNB3, EGFR, ELFN1, EMB, EMP2, EMP3, ENG, ENPP1, ENPP4, EPHA2, EPHA3, EPHA4, EPHA5, EPHB2, EPHB3, EPHB4, EPHB6, ERBB2, ERMP1, ESAM, F11R, F3, FAM171A1, FAM171A2, FAM171B, FAP, FAS, FAT1, FCGR1A, FCGR2A, FCGR2B, FCGR2C, FCGR3A, FCGRT, FGFR1, FGFR3, FGFR4, FGFRL1, FKRP, FLRT2, FLVCR2, FPR1, FPR3, FURIN, FZD2, FZD6, FZD7, GABBR2, GABRD, GFRA1, GFRA3, GGT7, GJA1, GJB2, GLIPR1, GP2, GPC4, GPC6, GPNMB, GPR137C, GPR158, GPR161, GPR180, GPR183, GPR19, GPR37, GPRC5A, HAVCR2, HFE, HLA-A, HLA-B, HLA-C, HLA-DOB, HM13, HRH1, HYAL2, ICAM1, ICAM2, ICOS, IFNAR1, IFNGR1, IGF1R, IGF2R, IGSF3, IGSF6, IGSF8, IL10RA, IL10RB, IL12RB2, IL1RAP, IL20RB, IL21R, IL2RA, IL2RB, IL6R, IL6ST, INSR, ITGA1, ITGA10, ITGA11, ITGA2, ITGA3, ITGA4, ITGA5, ITGA6, ITGAM, ITGAV, ITGAX, ITGB1, ITGB2, ITGB3, ITGB4, ITGB5, ITGB8, ITM2B, ITM2C, JAG1, JAM2, JAM3, KCNK5, KEL, KIAA1549L, KIRREL1, L1CAM, LAIR1, LAMP1, LAMP2, LAMP3, LAYN, LCT, LDLR, LGR5, LHFPL5, LILRB1, LILRB2, LILRB3, LINGO2, LMAN2, LNPEP, LRFN4, LRIG1, LRIG3, LRP1, LRP10, LRP12, LRP5, LRP8, LRRC15, LRRC32, LTBR, LY6E, LYPD1, M6PR, MANSC1, MCAM, MET, MICA, MICB, MILR1, MME, MMP14, MMP16, MPZL1, MPZL2, MRC2, MSLN, MSR1, MST1R, MUC1, MXRA8, MYADM, MYOF, NCAM2, NCSTN, NECTIN2, NECTIN3, NEO1, NETO2, NFASC, NLGN1, NLGN2, NLGN4X, NOTCH1, NOTCH2, NOTCH3, NOX4, NPC1, NPR2, NPR3, NPTN, NRG1, NRN1, NRP1, NRP2, NT5E, NTNG2, NTRK3, NUP210, OLR1, OPN3, OR2B6, OR51B6, OR51G2, OR5AC2, OR9A2, OSMR, OSTM1, P2RY1, P2RY14, PAM, PANX1, PCDH17, PCDH18, PCDH19, PCDH7, PCDH9, PCDHGA6, PCDHGA9, PCDHGC3, PDCD1LG2, PDGFRB, PIGT, PILRA, PLAUR, PLPP1, PLPP2, PLPP3, PLXNA1, PLXNA2, PLXNA3, PLXNA4, PLXNB2, PLXNB3, PLXND1, PMEPA1, PODXL, PODXL2, PRNP, PROCR, PROM2, PRSS21, PSEN2, PTAFR, PTGFRN, PTK7, PTPRF, PTPRG, PTPRJ, PTPRK, PTPRM, PTPRS, PTTG1IP, PVR, QSOX1, QSOX2, RECK, RELL1, RELT, RGMB, RHBDF2, RHBDL2, RNF149, ROBO1, ROBO2, ROR1, ROR2, RPN1, RPRML, RTN4R, SCARB1, SCARB2, SCNN1B, SCNN1G, SDC1, SECTM1, SELPLG, SEMA4B, SEMA4C, SEMA4D, SEMA5B, SEMA7A, SERINC1, SEZ6L2, SGCE, SHISA4, SIGLEC1, SIRPA, SIRPB2, SLAMF8, SLC10A3, SLC11A1, SLC12A7, SLC12A8, SLC15A1, SLC15A3, SLC16A1, SLC16A7, SLC19A1, SLC1A3, SLC1A4, SLC1A5, SLC22A25, SLC23A2, SLC26A2, SLC26A6, SLC29A1, SLC29A2, SLC2A1, SLC2A14, SLC2A3, SLC2A5, SLC2A6, SLC30A1, SLC33A1, SLC36A4, SLC37A2, SLC38A1, SLC38A12, SLC38A2, SLC39A10, SLC39A14, SLC39A4, SLC39A6, SLC3A2, SLC41A2, SLC43A3, SLC44A1, SLC44A2, SLC45A4, SLC4A7, SLC52A2, SLC5A3, SLC5A6, SLC6A17, SLC6A8, SLC6A9, SLC7A1, SLC7A5, SLC7A6, SLC9A1, SLC9A6, SLCO2B1, SLCO4A1, SLITRK4, SLITRK5, SORT1, SPINT2, SPPL2A, SSR1, STIM1, STT3B, SUSD4, SUSD5, SV2A, SVOPL, SYPL1, TACSTD2, TCIRG1, TENM2, TENM3, TFPI, TGFBR2, TGOLN2, THY1, TIGIT, TLR1, TLR8, TM7SF3, TM9SF1, TM9SF2, TM9SF3, TM9SF4, TMED7, TMEFF1, TMEM106B, TMEM123, TMEM132A, TMEM158, TMEM179B, TMEM63B, TMEM87A, TMEM87B, TMEM9, TMX3, TNFRSF10A, TNFRSF10D, TNFRSF1A, TNFRSF21, TNFRSF9, TNFSF13B, TNFSF4, TPBG, TREM1, TRPV6, TSPAN14, TSPAN3, TSPAN33, TSPAN4, TSPAN6, TTYH3, TXNDC15, TYRO3, UGT8, ULBP2, ULBP3, UNC5B, UNC93B1, VASN, VCAM1, VLDLR
